Paper: PMC9301867
Gene lists read by software from the paper's tables and supplementary files (Rummagene). Names were converted to human gene symbols, whatever the organism studied; row order is not kept.

Column: 12967_2022_Article_3522.nxml--Symbol
Caption: Table **4**  Genetic characteristics of urothelial carcinomas post kidney transplantationCARD11KT80KT721FNBP1GNAQHOXD13IKZF1MAXMLLT10NTRK3SEPTIN6SEPTIN9SH3GL1SLC34A2TAL1TRAF7
Genes (17): GNAQ ELL IKZF1 TRAF7 BTK SH3GL1 SLC34A2 MAX NTRK3 HOXD13 PAX5 TAL1 SEPTIN6 FNBP1 MLLT10 CARD11 SEPTIN9

Column: 12967_2022_Article_3522.nxml--Identified_genes
Caption: Table **4**  Genetic characteristics of urothelial carcinomas post kidney transplantationCARD11KT80KT721FNBP1GNAQHOXD13IKZF1MAXMLLT10NTRK3SEPTIN6SEPTIN9SH3GL1SLC34A2TAL1TRAF7
Genes (14): IKZF1 MLLT10 CARD11 FNBP1 NTRK3 SEPTIN9 HOXD13 SEPTIN6 MAX GNAQ SH3GL1 TRAF7 SLC34A2 TAL1

Column: 12967_2022_3522_MOESM2_ESM.xlsx-UCKT_CNV-Genes
Caption: in both groups and only reported those that were specific in UCKT. We identified **2**  Additional file 2: Table S1. Unique CNV in UCKT samples. CNV data was extracted from the WES results and divided into two groups. Total 1495 and 1033 events were observed in UCKT and UCHD groups. Using the start site as a reference, events occur in two or more patients in either group were selected. The records that were found in both groups were removed and only reported those that were specific in UCKT was retained
Genes (70): RABEP2 POTEI MYH13 MECOM RECQL4 DGKQ CAPN15 NELFA KLRC2 POLD1 ZFPM1 TBL1XR1 DENND1C APOBEC3B IGFL3 NUTM2E ATP8B3 KLHL17 SRRM3 CLUH ARL17A DOHH TRIML1 CROCC CYP2A6 RASA4 PRR36 KATNAL2 PRR35 CEP290 UBR5 KIF26A ATP6V1C1 FGFR3 ARL17B FAM153A CHTF18 FOXK1 SQLE AMN RIMS2 SCNN1D KIR2DS4 AGRN RGS12 CHRFAM7A TTYH3 CCDC154 RBFOX1 NOL3 PPP1R13L ARHGEF16 OR4F5 KIR2DL1 SV2A EDEM3 ZAN TRIM48 ZDHHC8 LAMA5 AASS CTRB1 SOX8 COL20A1 OR2T11 ZDHHC11B NSMCE2 NDUFB9 MPND CES1
